Source: Rummagene, which extracts columns of genes from supplementary tables. Genes are given as human symbols even where the study used another organism, and not in the table's order.

Genes (51): SAA2, TREM2, ENTPD1, GAS6, CTSD, C1QA, CST3, MYB, CD33, TREM1, CD14, GFAP, TGFBR1, CFP, SYTL1, VCAN, RGS10, TGFB1, MPO, CR1, CX3CR1, CSF1R, CRIP1, MERTK, ITGB5, SAA1, TXNIP, SPI1, CD164, SELPLG, RBFOX3, SALL1, KLF2, P2RY12, ITM2B, ABCA7, APOE, LAIR1, SERINC3, TMEM119, BIN1, PROS1, ZCWPW1, CCR2, PRG4, GPR34, MBP, ITGAL, ADGRE5, MAP2, CLU
Column: mmc2.xlsx-Sheet1-Unnamed_1
Caption: See also Figures S1 and S2; **Tables S1**  Table S1. RPKM/FPKM Values of Genes of Different Cell Types Used to Obtain the Heatmap, Related to Figure S3

Paper: PMC6829767
